Source: Rummagene, which extracts columns of genes from supplementary tables. Genes are given as human symbols even where the study used another organism, and not in the table's order.

Genes (11): HNRNPA2B1, HNRNPC, IGF2BP1, IGF2BP2, IGF2BP3, RBMX, YTHDC1, YTHDC2, YTHDF1, YTHDF2, YTHDF3
Column: 41388_2023_2865_MOESM3_ESM.xlsx-fig1A-Unnamed_0
Caption: Source data

Paper: PMC10673713
